Paper: PMC11960463
Gene lists read by software from the paper's tables and supplementary files (Rummagene). Names were converted to human gene symbols, whatever the organism studied; row order is not kept.

Column: Supplemental_Material.docx-1-Gene_ID
Genes (17): ADAMTS6, CD180, CENPK, CWC27, ERBIN, HTR1A, MAST4, NLN, PPWD1, RGS7BP, RNF180, SGTB, SHISAL2B, SREK1, SREK1IP1, TRAPPC13, TRIM23
